Paper: PMC6826985
Source: Rummagene, which extracts columns of genes from supplementary tables. Genes are given as human symbols even where the study used another organism, and not in the table's order.

Column: genes-10-00753.nxml--Cytokine
Caption: The functions of these 13 cytokine-cytokine receptor pairs were further verified (**Table 2**)  Literature verification for the 13 cytokine-cytokine receptor pairsCXCR310→01FLT4TNFRSF8IL1R2IL20RA01→10BMPR1BIL12RB1
Genes (11): BMP2 CCR2 CXCL11 CXCR5 FLT3 IL12A IL1B IL20 IL22RA2 TNFSF8 VEGFC

Column: genes-10-00753.nxml--Cytokine_Receptor
Genes (7): BMPR1B CXCR3 FLT4 IL12RB1 IL1R2 IL20RA TNFRSF8
